Paper: PMC7403890 (part 2 of 2)
Gene lists read by software from the paper's tables and supplementary files (Rummagene). Names were converted to human gene symbols, whatever the organism studied; row order is not kept.

Column: mmc4.xlsx-Sheet1-Unnamed_11
Genes (197): ABL1, CDC25B, TACC3, SMC1A, NOLC1, NSD2, ILF3, TNPO2, YTHDC1, EFNA5, BUB1, NUP50, H2AZ2, SMARCC1, PLK1, NUP98, SYNCRIP, CENPA, ATF5, TLE3, BCL3, MEIS2, POLQ, PML, LMNB1, CUL3, NOTCH2, PURA, POLA2, SNRPD1, TRA2B, KIF2C, NEK2, TOP1, SMAD3, KIF5B, PRP4K, JPT1, MAD2L1, CCNB2, ODF2, KATNA1, BIRC5, BARD1, TFDP1, CHMP1A, KPNA2, PDS5B, HMGA1, HMMR, MEIS1, TRAIP, CDKN3, CDK1, SLC7A1, ARID4A, TTK, E2F3, RASAL2, CDC25A, CDC6, GSPT1, CDKN2C, CKS2, WRN, H2AZ1, MCM3, LBR, PRC1, CENPF, HIF1A, CASP8AP2, NASP, STMN1, ODC1, HIRA, BRCA2, XPO1, MARCKS, CDC20, MCM6, HMGB3, HOXC10, RACGAP1, SUV39H1, BUB3, DBF4, H2AX, NUSAP1, MKI67, TOP2A, HNRNPD, UPF1, DR1, ORC5, LIG3, MCM2, CCNT1, UBE2C, CKS1B, E2F2, CDC27, SRSF1, CENPE, MYC, SMC4, CDC45, AMD1, PRMT5, E2F1, SMC2, CDC7, SQLE, ORC6, TENT4A, MCM5, RPS6KA5, PLK4, EWSR1, G3BP1, RAD54L, DTYMK, HUS1, CTCF, CUL1, CCND1, RAD21, NDC80, MNAT1, HNRNPU, EZH2, SFPQ, RAD23B, KIF15, KIF20B, INCENP, POLE, SRSF10, KIF4A, MAPK14, DMD, SLC12A2, HSPA8, MTF2, CUL4A, SAP30, MT2A, TROAP, ATRX, UBE2S, SLC38A1, CHAF1A, CHEK1, TPX2, HMGN2, FOXN3, PRIM2, RBL1, E2F4, RBM14, SLC7A5, CUL5, SRSF2, STIL, CDKN1B, EXO1, UCK2, FANCC, MYBL2, CBX1, ESPL1, KIF22, DKC1, KIF11, TMPO, AURKB, STAG1, CCNF, CCNA2, DDX39A, GINS2, RPA2, MAP3K20, CDK4, PBK, PTTG1, TGFB1, KPNB1, KMT5A, H2BC12, PAFAH1B1, FBXO5, NUMA1, AURKA, KNL1, NUCLEOLIN, EGF

Column: mmc4.xlsx-Sheet1-Unnamed_12
Genes (58): MYBBP1A, WDR43, MPHOSPH10, SLC29A2, IPO4, MYC, TFB2M, DCTPP1, PPAN, EXOSC5, WDR74, UNG, GRWD1, PA2G4, NDUFAF4, HSPE1, PLK1, TMEM97, UTP20, SRM, GNL3, NOP2, RRP12, NOC4L, MCM4, RRP9, CBX3, DUSP2, BYSL, PES1, AIMP2, RCL1, PLK4, MRTO4, HSPD1, NPM1, NOLC1, CDK4, MCM5, TCOF1, RABEPK, LAS1L, PRMT3, HK2, SUPV3L1, NOP56, IMP4, PUS1, SLC19A1, DDX18, FARSA, PPRC1, NIP7, MAP3K6, NOP16, SORD, FASTKD4, PHB1

Column: mmc4.xlsx-Sheet1-Unnamed_13
Genes (158): ZNF235, TRIM2, ZKSCAN4, H2AC12, EML2, GOLPH3L, H2AC4, RPA2, CHM, ZFP14, CTNS, TRAF3IP3, IL16, ZNF786, DOK1, SPHK2, USP6, MOSPD2, ST6GAL2, CDH7, TRMT5, HDDC3, ARHGAP6, H4C11, SCN8A, APOL2, ARL11, BORCS6, ZNF583, BMP2K, ARMH4, THAP5, FUCA1, CDH6, TNFSF8, TIPE2, TMEM186, TNFSF10, ECHDC1, H2BC17, CDKN2AIP, LTBP1, ESAM, TUB, BMPR1B, NEK7, TMEM200A, EEF1AKMT3, PDE1C, NFE2, STAC, EGR1, LARGE1, IFIT3, SLA, TDRKH, H2AC14, ZNF112, H2BC26, HLTF, GTF2A1, ZNF616, PLEK, H2AC11, METTL13, ZNF234, LHFPL2, TTC33, C14orf119, HEMGN, DGKG, SIRAL1, RRP9, SLITRK5, ZNF175, COQ5, ZNF569, PRICKLE1, BHLHE41, AGFG2, DDX60, ZNF470, PRKG1, ZNF429, PAIP2B, H2BC3, TMEM150C, TMEM204, MYCN, BOLA1, DEPP1, KBTBD7, ANGPT1, DYTN, RABGAP1, NEURL1B, STX6, EHD1, KCNN4, HEATR5A, H4C2, ZNF526, HMMR, IL1B, MRPL35, TRMT1L, PPARA, ORC5, H2BC11, GUCY1B1, EFNA1, SNAPC3, ZSWIM6, H2BC14, HOMEZ, ZC3H6, ZNF347, SURF6, KLHL21, H3C10, PUDP, FAM217B, ZNF626, GIMAP6, ZNF230, WDR74, TUBA4A, TP53RK, SAMD9L, JRK, AARS1, ZNF41, IER2, CITED2, PGAP4, CASS4, ZKSCAN3, ZNF491, RIC8B, UTP14C, UBL4A, ZNF594, TNFRSF25, FAM110A, TRIM68, ZNF253, STEAP2, LRIF1, PRKG2, H2AC13, TRIM27, ZSWIM3, PCYOX1, RSBN1L, H2AC16, GFI1B, KIF24, PTGS1

Column: mmc4.xlsx-Sheet1-Unnamed_14
Genes (166): ARRDC3, TMEM183A, EMP1, MAPKAPK2, NAP1L5, REL, GLTP, ATXN1L, RNF7, THEMIS2, RAB18, MOK, STK17B, ZBTB21, ZNF165, SKIL, HIC2, KLF6, RAB11FIP1, PELI1, CALHM6, ZBTB5, IRS2, CSRNP1, ETF1, JOSD1, DNAJB9, CSGALNACT2, FGFR1, RELL1, SRGN, RELT, BSDC1, PLEKHO1, PTGER4, PTS, ATP2B1, DDIT4, SDE2, SIAH1, BCL6, USP42, KIAA0232, SLC22A4, C20orf204, UBL5, U2AF1, NAA38, PER1, KDM5D, PNO1, FOSL2, EIF1AY, USP9Y, UBALD2, FBXO33, BTG3, CORO7, ZNF35, SAMD8, SMOX, PPDPF, CDK11A, KLF10, TIPARP, SEC61B, FAM91A1, ARL5B, RFX2, KLF3, CD48, DBF4, HECA, SGMS2, GADD45A, RNF125, VIM, ADAM9, TMEM67, FAM3C, PHTF1, SPDYA, LMBR1L, NGDN, LATS2, BIN3, BMF, CEP95, ARL4C, OSM, CNTNAP2, NDUFV2, CCDC9, DDA1, ZNF326, MAFF, BCL7B, BCL3, CFAP410, NR4A3, SOCS3, UTY, RARA, RELB, PPP1R2, SUB1, RBM38, DDIT3, BMAL1, SYAP1, COQ10B, CWC25, LDLR, GMFB, SLC43A2, RPS4Y1, YPEL5, UBE2B, DYNLT1, GYPC, TYW5, EZR, TP53INP1, ARPC5L, RASGEF1B, ENPP4, BAG3, MUL1, PDE4B, B3GNT5, FASTKD5, MIDN, ZFY, NFKBID, YOD1, FRS2, SHLD3, SYTL3, SCD, RIOK3, PI4K2A, ILKAP, RPGR, SIK1, PIK3R1, CASZ1, SECISBP2, PIM3, MYADM, RB1CC1, DLD, SNRPF, PTPRD, SLC9A5, CRY1, NFIL3, DDX3Y, FAM229A, BLOC1S2, HIF1A, KLF2, BTBD3, LMNA, INSIG1, NRAS, ADNP2

Column: mmc4.xlsx-Sheet2-ABL1
Genes (196): RAD54L, CDC20, SRSF2, EXO1, E2F3, FBXO5, HMGN2, HSPA8, JPT1, UBE2S, KIF4A, NSD2, CENPA, KIF11, RPA2, DKC1, HIRA, NEK2, TACC3, PURA, PRP4K, DBF4, MCM3, SQLE, CHAF1A, PLK1, CDK1, SLC7A5, CDKN3, ILF3, BUB1, TNPO2, CKS1B, DDX39A, MEIS1, CDK4, CUL5, NUP98, SLC7A1, KIF15, BCL3, PRIM2, E2F4, CDKN2C, MARCKS, SNRPD1, ARID4A, NASP, MAD2L1, CTCF, BUB3, EZH2, SUV39H1, MEIS2, SRSF10, ATF5, PTTG1, PBK, AMD1, EWSR1, PDS5B, SMC2, PML, LMNB1, TROAP, TOP2A, SMC4, MYC, KIF22, ORC6, NUCLEOLIN, FOXN3, AURKA, MAPK14, TRAIP, TLE3, CDC25A, RBM14, HUS1, INCENP, EGF, TTK, E2F1, PRMT5, CDC25B, TENT4A, HOXC10, LIG3, LBR, TPX2, TOP1, CCNB2, MAP3K20, NOLC1, ATRX, SAP30, HNRNPD, G3BP1, H2AX, H2BC12, RACGAP1, RASAL2, MTF2, GINS2, KPNB1, CDC7, CDC27, UBE2C, TGFB1, CUL4A, SMC1A, KNL1, CENPF, SRSF1, H2AZ1, DTYMK, KATNA1, HMMR, CUL1, CHEK1, SMAD3, TRA2B, E2F2, PAFAH1B1, MKI67, YTHDC1, UPF1, MYBL2, KIF2C, ORC5, CASP8AP2, ESPL1, NUP50, CCNF, MCM6, STIL, CHMP1A, CDC45, DR1, POLE, CDKN1B, HIF1A, STMN1, PLK4, CBX1, HMGA1, CUL3, POLA2, BARD1, RAD23B, TFDP1, H2AZ2, SMARCC1, HNRNPU, ODC1, POLQ, CCNA2, STAG1, NOTCH2, KIF5B, WRN, DMD, TMPO, ODF2, CCND1, SYNCRIP, SLC12A2, RAD21, CKS2, MCM5, HMGB3, FANCC, XPO1, GSPT1, RBL1, KMT5A, UCK2, NDC80, BIRC5, MCM2, CCNT1, KIF20B, KPNA2, SFPQ, CENPE, BRCA2, EFNA5, NUSAP1, RPS6KA5, CDC6, NUMA1, PRC1, AURKB, MT2A, SLC38A1, MNAT1

Column: mmc9.xlsx-Sheet1-Table_S8_Up-regulated_genes_FDR_0_05_Fold_change_1_5_in_dysplastic-CMML_or_proliferative-CMML_stem_cells_with_respect_to_each_other
Genes (169): AKR1C1, MXD1, FZD3, SOCS3, NR4A3, ANKRD65, XRRA1, EMP1, DDX43, CCNA1, KYNU, ECHDC2, SAP30, CPB1, ABHD17C, PHLDA1, FCER1A, CNRIP1, CCL3L3, HDC, EPCAM, PRKAG2, HOXB5, TPSAB1, PER1, EPS8L2, OSM, FREM1, PKIG, GABARAPL1, DIRAS3, TFR2, TMEM45A, STAT4, VEGFA, KCNE3, S100A16, ABHD12B, PLIN2, KLF1, GATA1, DEPTOR, CCL3, LTBP1, FGF13, BLVRB, RAB20, CISH, ZCCHC12, HBB, PNPLA4, SYTL3, MS4A2, ZNF385D, PMP22, TUBB2A, CCL4L2, CACNB4, CLC, KLF9, F13A1, FOS, FAM50B, DLC1, TSPAN32, CSF1, EREG, SYAP1, SACK1A, HAGHL, METRNL, ZBTB16, STXBP5, APBA2, EGR3, SPRY2, ANK1, CSTA, CR1, CA1, GRB10, KRT17, NIBAN1, H2AC25, HBD, GLYATL2, CHCHD7, HBA2, MAMDC2, CACNA2D4, NEU4, SMIM1, JDP2, MAP1LC3B2, GNPDA1, IRS2, TOB1, GTF2H2, SLC26A2, DHRS9, ADAMTSL4, AMN, CRYGD, GJA1, RHOV, LCN6, FGFRL1, RAMAC, FOSL2, MARCKS, CYP7B1, PIEZO2, CD52, AK5, NR4A2, TSC22D3, GOLM1, ICAM4, SPTA1, NECAB1, SLC7A5, HBQ1, TMPRSS9, PDLIM5, MYL4, CPVL, MAP3K8, FKBP5, PDZD8, SOCS1, KCNH2, GPR171, ASCL2, TMEM98, ABCA1, HBA1, INHBA, UBE2C, SLC25A29, SHD, SIDT1, GYPB, HPGDS, KCNK5, NRG4, SRGN, SELENOP, ZNF331, PIM2, KLF2, HSD3B7, JUNB, PELI1, APOC1, NQO2, AHSP, ALAS2, AREG, POMC, CST7, MLC1, BHLHE41, CD84, MINPP1, SLC40A1, STXBP6, DSC2, ZDHHC2, HYAL3

Column: mmc9.xlsx-Sheet1-Unnamed_4
Genes (519): BNIP3, MGAT4A, MAP4K4, ETS1, SEMA7A, RAD1, RAPGEF6, ARC, GCH1, PHLDB2, EVI2A, ADM5, PLK2, UTY, TIGAR, JUP, FAM171A1, TCEA3, NHSL2, GHRL, HEXIM1, IRF8, NAP1L3, IFI35, EIF5A, NUDT8, ARL4C, SLC25A1, MYD88, BACC1, SAMHD1, UCHL1, A1BG, LDLR, ZMAT3, FAM199X, NOTCH1, CALHM2, MPO, PRR7, CARHSP1, C10orf95, DPYSL3, GTSF1, SHFL, SOCS2, LY86, HELZ2, MIX23, LCP2, ADRB2, ETV7, ADA2, TESC, EMCN, PIK3C2B, NEIL1, LDOC1, REG4, DHTKD1, CNN3, TUBB6, CXCL2, PNMA8B, C12orf57, CXCL10, BIK, PHLDA2, CREBRF, POLE, SLC43A2, OASL, STAT1, HES1, RGS1, HBEGF, IL17RA, SREBF2, IQGAP1, ID3, FBLN5, RNF144A, C3orf80, CTNND1, ICAM1, ADAP1, PLAC8, COL6A1, DPYSL2, TRIM38, YPEL1, AXL, C1QTNF4, ARMCX1, C21orf91, PDPR, CPPED1, INPP4B, CHRNB1, ACY3, TTC28, KIF17, NOG, TTYH1, DERL3, CD72, PRKD2, MACROD2, GUCY1A1, CAMK2D, CASP10, THY1, JPH4, ST3GAL5, HIF1A, MSMO1, CTSG, SH3BP1, FADS1, USP40, FLT3, SLC2A5, SOX4, GNB4, DNAAF3, IRF1, CLDN7, RGL2, ARID5B, HGF, SMAGP, CD83, POU2F2, MLLT3, SERPINB8, CD6, SLC1A6, OSBPL10, CEP15, GATA3, ABHD17B, CRELD2, LDLRAD4, MYZAP, CEP68, RNF213, CLEC9A, LRRN1, CD4, HERC5, CD48, AFF3, VPREB1, HIVEP3, SPAG6, TMEM204, ASGR1, GIMAP1, DGKE, LPAR6, HMGA2, LPIN1, PRSS23, ZBTB8A, VNN2, TBC1D4, SATB1, TTC39B, CD180, RASSF5, ADAMTS10, SAMD4A, RRAS2, MEF2A, NLRP2, FAAH, CTSH, ZNF503, B3GNT5, FAM241B, C19orf81, ZFHX3, MAF, HPGD, TRH, SCN3A, MILR1, ALDH1A1, MPPED2, TNFSF10, SH3BP5, MECOM, POMZP3, NPR3, KCNMB1, WWC2, HOXA5, SYNJ2BP, LGALS3BP, TIFA, RGS16, CCDC15, ALAS1, TPSB2, PRKCB, IFIT2, PCDH9, LIMCH1, CAMK2G, UGT3A2, GAS2, VNN1, HSD17B14, NFKBIZ, TPBG, SERPINB10, BCR, ALDH2, FADS2, DNTT, CMPK2, DHCR24, PODXL2, GIMAP7, HAPLN3, TMEM51, BLNK, PAG1, ZNF880, GPR12, H2AC6, PELO, PARP9, TNFRSF10C, TNFAIP2, LCK, S100A11, C12orf75, RTP4, SETBP1, TNFRSF21, ARID3A, KLRG1, NECTIN2, FSTL1, CPNE7, ZNF793, ARMCX4, EMP2, H2BC21, PDK1, TNNT1, MDFI, GLIPR2, BAG3, CRHBP, H1-2, MME, ABLIM1, CCDC50, RAB31, IFITM3, SELL, JAKMIP2, FXYD6, PRX, TNFSF9, MS4A6A, RNF212, GPC3, C19orf33, FAM161A, CCL25, CST3, LY96, DTX3L, SYNC, SELENOM, VAMP5, GIMAP6, PATL1, IL17RC, TELO2, FAM184B, COL6A2, VWF, REL, ZNF439, UHRF1, RNF150, LATS2, IFI27L2, LIMK2, NCF4, SASH3, IGFBP4, FGFR1, ARL5B, ZNF821, WASHC4, HMGCS1, TRIM22, ACAT2, BEX5, NFAT5, PTGER4, TNFRSF1B, GBP3, DPEP3, HS3ST1, CD3D, OAS3, EIF4E3, IER5, PPP1R18, RSAD2, EIF1AY, TMSB4Y, ARHGEF10, CD79B, RCBTB2, CLEC14A, TENT5C, BASP1, DNMT3B, PFN2, GBP1, SPON1, C11orf96, PDGFA, OPTN, PTPRD, LSR, LMNB1, TNFRSF10D, NFKBIE, STT3B, TSPAN7, IFIT5, CPA3, FHL1, NLRP1, IGLL1, STX3, ACE, HELB, SPTBN1, BCL2A1, LTB, FCGRT, IFIT3, ST18, DAPK1, IER3, TMSB15A, SDC4, RUNX3, CGAS, AAK1, FCMR, RASD1, NPTX2, RETN, ZAP70, PRDX1, AVP, RORA, ABO, LAYN, SCD, LRRC75A, XXYLT1, BATF, BCAM, JAML, DUSP6, HOXA6, TMEM273, CDK2AP2, SH3RF1, EIF5AL1, ELAVL4, CDH7, RUNX2, NHERF1, FBXW9, FAM107B, HLF, FARP1, CTHRC1, EMILIN1, CEP112, HRH2, POLR3F, OAS2, GLB1L, NRIP1, ARHGAP25, UPP1, INTS6, SNAI1, CERS4, CD53, TCEAL2, ADGRG6, SSBP3, GBP5, APOA1, APOL6, SKA3, SESN2, IFIT1, PTK2, THEMIS2, HTR1F, TMEM272, CRABP1, RHOB, ADGRE2, MDK, MAL, CLEC2B, RASSF6, CLEC7A, NPDC1, RSPH4A, NPM2, RBPMS, JCAD, NINJ1, SORBS3, SCPEP1, CLEC11A, CD79A, CCND2, CD34, H3C10, CDKN1B, SPINK2, CALCOCO2, GFOD1, B3GNT7, PDE9A, USF1, ATP13A2, LRRC4C, SLC12A5, PTPN14, ZBED3, CPNE2, ACOX2, SCAI, ALPP, DRAM1, CHRDL1, PLPP1, IL2RA, RAPGEF2, DOK2, NKAIN2, SPESP1, CORO1A, MVD, BCL6, NEK6, RYBP, LILRB2, LGALS1, TCN2, ZNF791, GAS7, CEP78, CYTH4, LGMN, KLF5, UBALD2, MACROH2A2, JCHAIN, PER3, RARRES2, IRF2BPL, NCF2, HCST, ID2, SLC1A4, IL2RG, PTPRE, CRIM1, CLN5, FOXO1, OAS1, EVL, PITPNM1, STARD10, IRF7, CKAP4, ZNF467, NEDD9, RASGRP4, KLRF1, TNFRSF10B, RAMP2, AR, BMERB1, APOBEC3H, FRMD4A, BCL2L14, TRAF4, PDE7A, PTGS2, RNF11, GBP7, CD96, UBOX5, PPM1K, SKIL, FAM47E, SEC61A2, MAML2

Column: mmc3.xlsx-Sheet1-Table_S2_Differentially_expressed_up_or_down_regulated_genes_FDR_0_05_fold_change_1_5_in_CMML_patient_vs_controls_Related_to_Figures_1_2
Genes (852): NFIX, ARID3A, CENPN, PDE9A, NRXN2, CPAP, CDKN3, SLCO5A1, CEP152, BEND6, CSKMT, GNG2, FAM171A1, PPIF, MNDA, CENPU, PELI1, CCNE1, JUNB, LCT, SERPINB8, ZNF367, IL17RE, CACNB4, FANCI, UBE2C, AMN, ST3GAL4, P2RX5, HCST, HBEGF, TFRC, AK5, TK1, DAPL1, BIRC5, GADD45G, CHN2, CCNJ, SLCO4A1, USP9Y, TNFRSF25, MT1X, CHEK1, RXFP1, TRIM25, MAMDC2, HOMER3, NDRG1, ST18, ADAMTSL4, PNMT, TAF13, NRG4, NXT1, TM4SF1, ZC3H4, HS3ST1, SLC31A2, HLX, FURIN, DNAJC12, PF4, FCGR1A, FASN, TSPOAP1, DPF1, FXYD6, RAB32, SGO1, PLXNB2, CRABP1, NDUFA3, PNMA6A, RAPGEF6, DMC1, SLC30A1, AP3S1, DSC2, CD48, NR4A1, NAB2, C4orf46, SLC4A7, RRM2, KCNK5, DNMT1, NLRP3, LILRA2, MOK, BATF, RGS1, FBRSL1, SLC2A4RG, PARPBP, HAPLN3, GGA2, MICAL2, NIBAN1, NCOA7, KNL1, CDK1, PIK3R3, NMU, SYNGR1, CCNB1, BTG2, LRRC8C, CCL4L2, ATP6V1C1, STK24, CDCA7, COTL1, ZGRF1, IL10RA, CSGALNACT1, PRDM1, KDM5D, HES6, APOLD1, ATP11A, SLC45A3, PAK1, STK17A, DTL, GAS7, NFKBIA, IGFBP2, CSTA, GOLM1, NECTIN1, SLF2, CSF1, TNFAIP2, TRIB1, TMEM176A, BMF, TNNI2, PET100, GGH, FBXO45, TRAF4, CCL3L3, TMEM116, SMKR1, IL2RA, CCDC3, CSF2RB, DPEP3, ZNF331, HRH2, LRRC14, RASGRP3, CST7, ARL4C, CBX4, TP53INP1, CLMB, RGCC, VASH1, ABCC6, GON7, TLNRD1, LAMA5, FAM184B, FBLN5, MIDEAS, MTFP1, BLNK, TNFSF13B, C12orf75, PDCD11, LRR1, GBP5, NEDD9, SLC27A2, FYB1, CHSY1, KPTN, CXCL2, MDFI, ASF1B, TNFRSF18, ID2, TMPRSS9, KNSTRN, KIF15, HELB, NOP2, TASL, RASD1, OCLN, ATP13A3, RUNX2, TMEM238, CRPPA, RFC4, RAD51AP1, ATP2A1, NUDT10, ZEB2, KYNU, PODXL2, PARP14, CEBPA, MAN1A1, CLEC12A, PLCB1, DLGAP3, MINPP1, CD320, CHST2, SYNE3, TESC, ITGAX, CD180, TNNT1, PLD1, PDLIM1, CCSAP, SLC7A5, LNPK, CLEC11A, NRIP3, LITAF, SAT1, FARSA, PHF19, SBNO2, FOSL1, ATF3, KDM6B, ARL5B, NFIL3, MCM10, RAB7B, PLK1, PRDM8, AUNIP, CDCA4, NUP210, MBOAT2, CD96, CD38, LATS2, ERI1, SERINC5, WT1, SLC16A1, ANXA2, GTSF1, MYL4, JPT1, JMJD6, MTARC1, RAB31, MX2, FANCL, GALNT14, CENPA, STK38L, CCL23, AFF3, RREB1, C14orf119, SERPINB10, MTMR6, CLSPN, MDM2, UBASH3B, ANKRD13D, EIF1AY, CD9, IGFBP7, PPP1R14A, MND1, IDH1, CDCA8, TMSB4Y, HVCN1, CD7, LCN6, S100Z, FKBP5, DSN1, RNASE3, ITGB7, ALOX5AP, ARC, ABHD12B, GCA, FNDC3B, PDE3B, CEBPE, IL6R, TST, BCL2L14, BICC1, MAGOHB, CCNB2, NRROS, PTPN5, FBXO22, PACC1, KBTBD11, AHDC1, HSH2D, ATAD3C, OAF, GBP2, CLEC7A, CALHM6, SLC67A1, ARMH1, FLNA, PLD6, SCO2, OAS3, JAG1, TNFSF10, PHLDA2, MS4A6A, PROK2, POLR2L, TMIGD2, IL1RAP, ANKRD18B, SNORC, PDK1, PKMYT1, USF1, KPNA2, BCL2A1, COCH, SETD7, LRG1, GPRC5C, UMODL1, MAF, SHCBP1, MRM2, EPB41L2, LGALS1, STAR, HDC, IRF2BPL, CRIP1, ACY3, HPGD, DEGS2, P2RY2, AURKB, GTF2H2, SUCNR1, FANCD2, IRGQ, CXCL10, TTC7A, S100A16, TLR2, APOC1, DENND3, CTHRC1, ETV7, MXRA7, WDR62, ARPC5L, SH2D2A, IER5, APOA1, AGTRAP, MKNK1, CCDC169, RHEX, PIGK, UVRAG, ATP8B4, ARHGAP11B, HTRA3, SCN3A, CLEC2B, IRF7, LRP8, PMAIP1, TENT5A, MFAP4, TSLP, GPN3, NEU4, SLC12A2, SPON1, CACNA2D4, WRN, FANCB, RTN4R, POLE2, RASGRP2, JARID2, MIDN, IFIT5, PLAUR, MPST, CCL5, PLIN2, SUMO4, PHLDA1, PINLYP, TRH, CITED4, ADGRE5, CIITA, GRPEL1, CDC42EP3, NTAQ1, HGF, SPC24, STX11, ADGRA2, ABCA7, FAM91A1, KLF10, BIK, TAP1, KLHDC7B, APOL6, TIFA, MKI67, IFI44, ELANE, ATOX1, FGF13, B3GNT2, PFKFB3, ABHD3, SEMA7A, CTSG, ISG15, SFMBT2, NFKBIE, ITPRIPL2, PPBP, SLC25A19, SLC2A3, EPHB6, AQP3, ENAH, NPW, LDLRAD4, BAIAP2, MS4A3, KHDRBS3, HMMR, CSF1R, ZBTB43, NKG7, HBQ1, WFDC1, ABHD17C, TSPAN5, SPRY2, LPAR6, TOP2A, OSM, TPSAB1, F12, RSAD2, SH2D1A, DUSP5, PLPPR3, CAMK2D, ACOT7, TRMT11, TMEM217, SLC25A37, UTY, RNASE2, PTPRE, SCD, SPAST, SOCS3, BHLHE40, PCBP3, SPAG17, CMPK2, PIM3, IRF1, ZNF695, LYST, EVPL, IL12RB1, SLC1A5, BCL2, PTGS2, WDR86, NETO2, CSF3R, CXCL3, MESP1, HELZ2, RFC3, RCBTB2, DOK2, DDIT4, FARP1, KIF1B, MS4A2, RNASEK, TFR2, SNAI1, GPR171, RAB20, IER3, TPD52L1, TMEM51, PTH2R, FABP5, ASCL2, RAD51, LGALS3BP, PAG1, PRC1, MRPL33, S100A9, MAP4K4, ESCO2, AAK1, LAX1, GBP7, IFITM1, UBE2E2, MANEAL, MVB12B, DUSP2, BCL6, ANKRD27, CCL3, PIEZO2, DHRS9, CEBPD, HBD, SACK1D, KNOP1, PRX, MTHFD2, KIT, SCGB3A1, IFIT1, PRKCD, DTX3L, TYROBP, EPCAM, ACTMAP, DEPP1, FAAH, SH3PXD2A, LSP1, IGLL1, IFIT2, RNF175, SLC4A4, SATB1, ZNF516, CEBPB, ITPR2, CGAS, ZNF704, MYC, EPSTI1, CFD, SENP5, ADM, NDC80, JDP2, NT5DC2, PPP2R3B, POLR3K, IL17RA, RAB5IF, SH3RF1, BCOR, SDC4, MYL11, TPSB2, FUOM, NUF2, TCEA3, SLC38A1, SPAG6, NUP153, ADGRG3, DLC1, EFR3A, FAM178B, CIP2A, KCNMB1, SMC6, ARRDC1, PIM1, KIAA1958, MYBL2, NSUN6, STAT1, RHOU, HAMP, CDCA5, NUP50, KCNH2, BRCA2, ADGRG5, PCLAF, CD84, SMYD2, GSTM5, MTSS1, IL10, MXD1, LY6E, VSTM1, ANGPT2, CPD, CCND2, GADD45B, ARHGAP11A, DDAH1, AP1S3, AZU1, MAP3K8, SMCO4, ASPM, TRIB2, ATAD3B, LY86, SOCS1, MT2A, GPC3, ERI2, C21orf91, NT5DC3, CD69, CSRNP1, INAFM1, CXCL8, NEURL1B, ZFY, ATAD2, DBP, TAP2, RHOV, DENND10, RECQL4, CDYL, RNASE6, ANKLE1, CNN3, RASSF4, EMILIN2, FBLN1, ZAP70, RCCD1, CORO2A, ETS1, GLUL, BMAL2, TXNDC16, ATP5ME, LMNB1, MAPK6, EDEM1, ZMAT3, SHLD2, LCK, ADGRE2, MTERF3, SLC1A3, SPON2, MYO1F, SFT2D1, ANPEP, RAB44, CCL4, LPAR2, CKS2, PLAU, KCNK17, ADD2, CPVL, KCNJ12, GLYATL2, CYTH4, RRAS2, BCL3, GBP1, RPS4Y1, TMEM272, NEURL1, TSLIG3A, B3GNT7, GNPDA1, ICAM1, CD6, SLC25A44, MGST1, NUP214, SPTSSA, TNFRSF10C, CCDC50, CCL25, NOVA1, XAF1, TMSB15A, CLDN10, KLRG1, RGS16, BRI3BP, KCNE3, CHCHD7, NMT1, PXDN, B3GAT2, OASL, H2AZ1, DOCK5, METRNL, CLEC14A, GFI1, PITPNM1, SACK1A, SPESP1, VWF, CPNE7, SPNS3, SH2D4A, C1orf54, CENPM, MRC2, KLF1, MPO, PRTN3, DHRS3, SEC61A2, GINS1, GPT2, KLF16, IRF9, ITPRIP, MX1, COX17, DDX3Y, IRF8, CD83, SNN, CYP4V2, CCNE2, AEN, HS6ST1, SLC5A3, IFIT3, TNFRSF4, SAMHD1, MEF2A, GOLT1B, CCNA2, PTTG1, F13A1, REEP3, CNRIP1, MED13L, IGFBP6, RNF213, AIF1L, PRAM1, ALAS1, UBXN8, SAYSD1, MMEL1, SLC15A4, SPINK4, HAVCR2, HCK, ID3, ISG20, CDH4, FOXM1, S100A10, BOLA2B, NAA38, GPR12, FAM161A, SHD, UPF2, PIM2, CYP4F2, IMMP1L, PLK3, HAL, MAFF, IL15RA, SELPLG, MAP1LC3B2, GMNN, STARD4, SDF2L1, DHCR24, TSPAN14, PTPN14, GALNT3, ASAP1, RNF212, MAPKAPK2, TAF4B, TUBB6, CPA3, IL2RG, CKAP2L, NINJ1, SLC2A5, CISH, DGAT2, ORC6, SPARC, VMP1, NLRC5, UGT3A2, ASRGL1, NFKBID, CHRNB1, NLN, ARHGEF10, DENND1A, PAQR7, TIMM10, LDLR, SPRY1, OIP5, DGKG, UBE2T, AFMID, CTNNAL1, CDKN1A, AGAP4, ZWINT, WDR41, HAGHL, ADAP1, ITGB2, RUNX1, ATP10A, FAM107B, LYZ, NUSAP1, RBM38, TNFRSF10D

Column: mmc3.xlsx-Sheet1-Unnamed_7
Genes (227): EIF5AL1, TCEAL7, YBX3, DNASE1L1, DNAJB1, TIE1, PPP2R2B, MYCT1, ENPP2, DUSP1, ARSD, FAM133A, SLC1A6, ST8SIA6, TSC22D3, DEXI, CRHBP, HMGA2, MPDZ, ZNF83, CFH, MAP1LC3A, GPAT2, DPYSL3, DDAH2, HSPA1B, FAM117A, MAPRE3, DBNL, RHOC, LRRC70, ROBO4, MLLT3, PBXIP1, ANXA5, PCF11, H2BC21, CHMP1B, CCDC181, DDX3X, MPZL2, ICAM3, EPB41L3, ELMO1, PLCB4, MFAP2, KLF4, LRRC26, CEP126, NBL1, HSD17B14, H1-3, CBX2, PHTF1, ARMCX2, RASSF9, YBEY, CYYR1, H2BC15, NAP1L3, GSTO2, PHLDB2, SYPL1, SYT5, TRAPPC6A, PROCR, PLEKHB1, VIM, TAPBPL, PLXDC2, PRRT1, EVI2B, IDNK, CCDC146, TRIM61, EMCN, CXCL12, HSPA1A, TSPYL2, CA5B, TBXAS1, CACFD1, TRIM8, HBP1, ERLN, CYB5R1, HOXA6, MSRB3, GPR146, TP53I3, MBOAT7, PNRC1, KRTCAP3, ARMCX1, CYP4F22, PERP, IDS, LMNA, SHISA2, CNBD2, SORBS3, RTN2, FOS, SPTLC3, ZFP36L2, CROCC, NFIB, ZNF554, C19orf38, KLF5, VPS37B, GATA3, MLF1, PABPC3, TMEM98, CDH7, INPP5D, TPST1, ARSA, ENDOV, AMT, LDOC1, TIPIN, ST6GAL2, SELL, JUN, UQCRHL, ADGRG6, PRKG2, RENBP, RGMA, MAP9, DSEL, ARHGEF12, ZNF90, CACNA1F, ZFP57, SCRN2, ICA1, FOSB, RSBN1, ZNF433, NHSL2, SMIM5, SELENOM, EGR1, NUDT14, H1-2, AVP, CPED1, CNKSR1, BEX1, EGFL7, P3H3, PTGS1, PPP1R15A, GARIN5A, ARRDC3, ZSCAN21, CEP68, FAM50B, CAVIN1, ABI3BP, PGAP4, LRP10, ZNF487, MAP3K13, ITGB8, ZNF205, PRKAR1A, MYADM, RNF125, NEDD4L, STXBP1, BST2, SAT2, NINJ2, TMEM163, LTBP4, CCDC184, LIMCH1, CABLES1, JAML, NBEAL1, KRT8, NACA2, MIXL1, CRYGD, PCDH17, CAPN12, EPHX2, BMERB1, NEGR1, H2AC8, USP51, H2AC25, TMEM91, EDARADD, PRXL2C, HLF, BEX5, H1-4, RIC3, TCP11L2, CEP15, MEIS1, RPS4X, ACOX2, DNAH10, UNK, ZC3H6, TSPYL5, NOXA1, TCEAL2, TUBA1A, NR4A2, CALN1, PGM5, PHF20, ZNF165, SEPTIN5, DEDD2, CDH2, TNFRSF14, RAB3IL1, CD37, TXNIP
